Paper: PMC10791659
Source: Rummagene, which extracts columns of genes from supplementary tables. Genes are given as human symbols even where the study used another organism, and not in the table's order.

Column: 41598_2024_Article_51990.nxml-Table_1-Gene_name
Genes (8): ACTB, AMH, CAT, CD86, IL10, IL6, MRC1, SOD2

Column: 41598_2024_Article_51990.nxml-Table_2-Name
Genes (9): ACTB, BAX, BCL2, CD86, IL6, MRC1, PPARG, SIRT1, TP53
